Paper: PMC3841024
Source: Rummagene, which extracts columns of genes from supplementary tables. Genes are given as human symbols even where the study used another organism, and not in the table's order.

Column: phy20001-e00078.nxml--Gene_symbol
Caption: transcripts with the greatest increase in expression (Table 3) or decrease in expression (Table **4**)  Transcripts with the largest decrease in expression (top 10)HPDPOU4F4MMP7FGF8*CYSSRETNC16ORF89SLAMF6MMP9F13A1
Genes (8): FOSL1, PTGS2, MYH3, MYBPC1, MAP3K6, EREG, FGF8, AREG

Column: phy20001-e00078.nxml--Stretch_fold
Genes (10): SLITRK6, SLC6A1, USP17L2, IGFBP5, SLC9A9, AQP4, LHX8, PLAC8, MPZL2, KCNH2

Column: phy20001-e00078.nxml--Stretch_BIRB_fold
Genes (8): HPD, PON1, FGF8, OTOG, MYBPC1, SPOCK2, CEACAM1, KCNK1

Column: phy20001-e00078.nxml--Unnamed_4
Genes (7): SLAMF6, MMP7, F13A1, MMP9, HPD, FGF8, RETN
